Paper: PMC12390769 (part 5 of 23)
Gene lists read by software from the paper's tables and supplementary files (Rummagene). Names were converted to human gene symbols, whatever the organism studied; row order is not kept.

Column: CTM2-15-e70449-s002.xlsx-Table_S16-Unnamed_287
Genes (188): DGKA, PMP2, C1QC, H2AZ2, MAP2, SNRPD1, MYH9, CRYM, HSPA9, KIAA1217, SYNJ1, RCN2, LZTFL1, METTL26, CLIC1, IDH3G, CNTN1, ILF3, HADHB, TRAPPC5, VCP, GDE1, SOD2, NEFM, SH3GLB1, NHLRC2, DYNLL1, HSPA1B, NEFH, ATP5F1B, NDUFS1, IGSF8, NUBP2, PHB2, GMPR2, XRCC6, PRDX6, KCNAB2, APP, LRPPRC, CACNA1E, NDUFS3, FTH1, COX7A2L, PTPRN, PTPN23, RMC1, CAMK2D, PLPP3, PDIA3, MGRN1, GNAS, CNTNAP1, HSPA5, SERPINF1, KHSRP, IMPA1, ACTN2, PC, FKBP2, PRKACA, CADM2, FN1, FHL1, BPNT1, ERP29, BCL2L13, ADAM10, PRELP, EML2, MAP1S, NTMT1, NDUFA8, DNPEP, HSPD1, SAFB, FBLN1, SERPINI1, PHYHIP, NUCB1, CADM4, KCTD16, DOCK4, CDIP1, COX6B1, PSAP, TJP2, MAPRE2, PSIP1, MACROH2A1, ACO2, CHMP1B, ALDH4A1, PTGDS, ETFA, HSPA12A, RYR2, MXRA7, TCEAL6, HP1BP3, CORO2B, HEPACAM, FLOT1, NSF, NTM, SRSF3, GOLPH3, PPP1R7, MAPK1, HNRNPK, UBA1, MATR3, ACADVL, PPOX, PDXP, NDUFS5, MECR, PEX5L, MACROH2A2, CBX5, HSPE1, MPP2, SLC14A1, NAPEPLD, COL6A3, H4C2, MECP2, STXBP1, MRPL37, PDE6D, NASP, XRCC5, ECHS1, NDUFA10, SRSF1, OGDH, PRKAR2A, IARS1, CCDC127, CD200, HADHA, NDUFA7, PYGB, ACSL3, PANX1, HAPLN4, NDUFA2, TALDO1, GPM6A, CDH13, UQCRC1, RO60, PVALB, RFTN2, RPS8, PDK3, HSPA4, LARS1, STXBP3, OAT, ETFB, ALDH1L1, LMNB2, PGAM5, RPS29, CUL5, MICAL3, SRSF2, CA4, STK32C, ABHD11, PLXNA1, NT5DC3, SHMT2, DCLK2, EPHB6, DPYSL3, SDR39U1, IARS2, AKR1C2, NDUFS4, AMPD3, NDUFB3, CADM3, PDHA1, PNPLA8, MARS1, GANAB

Column: CTM2-15-e70449-s002.xlsx-Table_S16-Unnamed_294
Genes (162): SRSF2, SLC25A4, DNM1, SRSF1, RBM39, ABCF3, PCNP, HP1BP3, GANAB, NAPEPLD, MATR3, PSIP1, PDE4D, ESD, PRKAR2A, SF3B3, FBXL16, MGRN1, KCNIP4, HNRNPH1, NDUFA11, ATP6V0D2, BCL2L13, CD38, SULT1A1, ADIRF, CAMKK1, PDK3, SYNJ1, SEZ6L, CADPS, CTSD, KHDRBS1, SGSM1, APOH, PYCR3, PPFIA4, ALCAM, NDUFA2, SRP14, MAGED2, MYEF2, TBC1D13, AHSG, RPLP0, CEP170, TPR, CARS2, TTPAL, CNTNAP2, LIMK1, DKC1, SEC14L2, LIN7C, LSM7, CHN1, GRIA3, LRRFIP2, ALDOC, CAMK2D, MYCBP2, ATP1A1, AMPD3, MPP2, PUDP, RAB10, STK32C, OGDH, SAA1, GAK, SNRPD1, SLC14A1, CDH13, FKBP4, CNTNAP4, CTNNA2, FBXO7, SCAMP4, KCNC2, CYC1, NUDT21, H4C2, LSAMP, CYB5R1, PPM1F, NT5DC3, PHKA1, ESYT1, MECR, DCTN4, CRK, SMARCA2, ALDH2, HNRNPU, TRIM46, FLII, MGLL, HSPA1B, DNM2, RPS18, SNX5, KIF5A, STXBP1, PTK2B, PDE6D, RABGGTB, MECP2, KATNB1, HAPLN4, VCPIP1, XRCC6, SORBS3, RFK, RPL28, MTX3, PMP2, SEC23IP, GUCY1A2, MAPK1, ADAM11, BTF3, GM2A, H2BC7, PSPC1, MRPS18B, NCAM2, KIAA0513, CPT1A, LMNB2, CLDND1, PDXP, ACTN2, PVALB, IMPA1, SAR1A, PSMA1, HNRNPK, SRSF3, MPP7, MTCL3, TMEM65, DHX36, GPC1, RMC1, CLIC1, CRYM, DUT, TGFBRAP1, BCAP29, LAMB2, AMPH, ALDH4A1, H3-3A, KLC4, LETM1, SYN3, STXBP5, WDR91, SCN2B, TAX1BP1, ENPP4, MPI

Column: CTM2-15-e70449-s002.xlsx-Table_S16-Unnamed_301
Genes (205): WFS1, ALG2, PGAM5, ACAN, MPP1, PSAP, COPA, GDA, HAPLN2, GABBR1, LANCL2, AAMDC, ENPP6, GDE1, NTMT1, FBXL16, LZTFL1, DDX3X, CAMK4, ACAA2, FLOT2, H2BC7, CLUH, DIAPH1, ADGRL1, ITPKA, PPT1, PPFIA3, ATAD3A, PSMD1, CPNE6, MTPN, NDUFA12, STK32C, CRYL1, SORBS2, TCEAL6, CNKSR3, MGRN1, TFAM, SYN2, SLC6A11, POTEI, PAK1, TMEM132A, GRM1, SH3GL3, NECAB2, H3-3A, ACLY, AARS1, DIP2B, FKBP1A, OPA1, LY6H, PRRT2, PGLS, TNC, RAP2B, SCG3, CRK, NEFL, ABR, ARPC5L, USP14, HP1BP3, ICAM5, XRCC6, FNTA, BPNT1, CLIC4, LAMP5, VAT1L, AVL9, BCAS1, ASAP1, NEFM, SYNJ1, CSNK2A2, GRIN1, CNN3, NUDT21, UNC13A, ACTN2, GSN, FLOT1, WDR26, CTNNA2, DPM1, ALDH7A1, PRKAG2, GPM6B, UBR4, PFDN6, EXOC5, ACYP2, GSK3A, RAB18, CNTNAP2, CAMSAP3, NDUFB6, PPA1, NRCAM, CNRIP1, NUDT3, RO60, STX17, LGI3, SVOP, PRKCD, PDE2A, SYNCRIP, TMED8, YKT6, EPHA4, SNCA, AK1, INA, GPRIN1, DYNC1I2, RAB5C, GMPR2, RAB5B, PGM1, TPRG1L, CSNK2A1, PRKAG1, DLST, MAP1B, TPD52, CRYM, SLC12A2, FRRS1L, CALB2, OXCT1, LHPP, PRDX6, PYGB, RELCH, SUCLA2, ACSL6, GSTP1, PRKCG, RBP1, CNTN2, SEC11C, NECTIN1, AP2S1, ANXA5, CPNE5, TRIM46, LRRTM4, SORD, DPYSL3, CARNS1, ZRANB2, DUT, ERMN, WARS1, VAPB, MICOS13, OLFM1, ALDH6A1, NPTXR, EZR, IGSF9B, RPS4X, CEND1, GLUL, PSIP1, SCARB2, TLN2, FECH, CASTOR2, RPS18, MECP2, EPN1, STXBP5, SLC30A3, CD38, SSB, EMC2, PEA15, SMYD3, AP2A2, NEFH, MACROD1, RAB21, ABI2, HAPLN4, SH3GLB1, PRRC2A, FARSA, UQCRFS1, CTNNB1, SYNGAP1, CCT3, ACO2, HNRNPK, ITGAV, KIF5A, RPS2, AP2A1, PCDH1, SYNPO

Column: CTM2-15-e70449-s002.xlsx-Table_S16-Unnamed_308
Genes (467): CRYM, RPS7, COMTD1, VPS26B, FAM171A2, LAMB2, COL6A3, SNRPB, PLXNA4, AP2A1, EXOC7, NTMT1, KCNIP4, PLS3, TBC1D10B, SCCPDH, TMT1A, GDAP1, LGI3, CPE, LZTFL1, MBP, PPP2R5E, PRKCG, PCLO, KCNAB2, HNRNPK, ACSL6, SYN1, COPS6, RAP1GAP2, UCHL1, TPRG1L, PHF24, MPP7, SSB, RABGGTB, PRKACA, SGSM1, GDI2, GM2A, ALDH1A1, NUCLEOLIN, SH3GL3, DGKB, S100A9, ARL6, LY6H, RBM4, GSS, HRAS, HABP4, DPP10, TAX1BP3, NUMA1, GANAB, MBLAC2, CCT7, TF, EPHA4, ROGDI, LRRC7, KIAA0513, RAB12, HSPA4, ANXA6, TPR, FTH1, ATP6V1H, YARS2, STX17, TMEM205, MAPK1, CRYAB, NECAB2, TBC1D24, MAPK8IP3, DGKA, COTL1, CADM2, ANXA2, KIF5A, ATP8A1, CD200, CNTN2, SIRPA, DMXL2, SYN3, RPS3A, ATP6V0A1, SYNGAP1, PYGM, ME3, MYEF2, PSMF1, MPP2, SLC25A25, AMPH, AIP, ACO1, XRCC5, CYB5R2, SEPTIN3, UBE2Q1, NRCAM, WASF1, PRDX3, INA, HSDL2, SYN2, PABPC1, PA2G4, COPG1, RGS7, EIF4G1, HBB, PLEKHB1, STXBP3, VAPB, DDX1, C1QC, BCAS3, HIBADH, INPP4A, RAC1, CRK, EFR3B, CMAS, CRIP1, RAP1GAP, ASS1, SEC31A, PDIA6, MARK3, PCMT1, ATCAY, STX7, KRT9, GAA, CISD1, IQGAP1, EPB41L3, DYNC1LI1, HDGF, IRGQ, FECH, SAMHD1, SUGT1, PTPRS, COXFA4, H1-0, SYT7, HNRNPUL2, BASP1, QDPR, ABR, RTN3, DYNLL2, FAM81A, RETREG2, PPP1R9B, MAP2, GDA, NT5DC3, GCLC, HP1BP3, GRIPAP1, PIK3CA, MAPK3, SYNPO, HADHA, PTK2B, EPB41L2, VGF, SAR1A, HPCA, WDR7, DHX9, H2AC6, PYGB, SNRNP200, PRRT2, SLC25A22, GSTO1, CDC42, UBE2V2, ACLY, VCP, PGAM5, HADH, CLIC4, SCN2A, PAK3, RTN1, LAP3, MTFR1L, TPP2, PRKDC, SYNGR1, ANLN, MPP1, ARHGAP35, PEX14, PDE2A, TMED8, TMEM121B, PPME1, SARS1, CNTN1, TUBAL3, CRACDL, SEPTIN4, PPA1, SFXN3, GGT7, TIMM44, ATP6V1A, PCDH1, HTT, SNCA, PCSK1N, HAPLN4, CCDC92, CNP, NACA, YWHAB, HK1, RAP2A, CA2, RPS9, PTMA, RSU1, WDR17, NPTX1, PDXP, PANK4, QKI, ARHGEF7, ANK2, EML2, NPM1, CAMK2D, HOPX, TJP1, PIP5K1C, DDX3X, STK39, ERMN, GRIA4, SLC17A7, MYH9, NECTIN1, XRCC6, CADM3, SYNJ1, CHGB, RPS13, ANXA5, TMSB4X, ILF2, PAFAH1B3, WASL, TLN1, PTGES3, GABBR2, PEX5L, KRAS, PADI2, RAB3GAP1, AK5, EIF3B, HSPD1, RHOG, RTRAF, ABHD11, FLNA, EIF4A2, ENOPH1, CNN3, RAB3C, ACTG1, NCAN, ERLIN2, DYNLL1, SCAMP1, TPM1, COA6, SHMT2, CACNA1E, SYNGR3, IGSF21, DLG2, NCAM1, KIF5B, LSAMP, DNM1, ACTN4, SNRNP70, SACM1L, DDX39B, PHKA1, GNAO1, ANP32A, SLC8A2, CSDE1, ATL1, NCOA7, GRHPR, NUDT5, HNRNPL, PACS1, NAPG, CD99L2, AP3B2, PLXNA1, EEF1A1, NDUFS3, HSP90AA1, NUDCD3, CMPK1, CHL1, LRPPRC, ALDH1L1, FUBP3, HNRNPD, FARSB, DBNL, TLN2, PRPF8, TRIM28, DCTN3, TMSB10, PTPRN, CSNK1A1, CLDND1, DNAJB2, PSD3, GPRIN1, AHSA1, DPYSL3, NECAB1, SLC25A1, TUBB, PMP2, AP2B1, BCAS1, ATP6V0D1, SLC44A2, PSMD1, NFS1, PFN1, PVALB, CALR, GNG2, ANXA1, NSF, PAK1, DDX17, MECP2, HGS, IQSEC1, CP, HYOU1, STAM, SAFB, NRN1, SH3GLB2, BAG5, TSLIG3B, RPL12, CEP170B, CAMK2A, RAB3A, APOE, FTL, HMOX2, COPS4, CRIP2, CST3, ICAM5, BCAT1, LMNA, KALRN, CORO1A, RPSA, HBD, CPNE5, HNRNPU, SOD1, SYT1, LINGO1, HSPA4L, DCXR, BAIAP2, MACROH2A1, EIF3E, HBA2, RBMX, CCDC6, PGK1, BSN, HNRNPA2B1, NEFL, VPS45, L1CAM, RPS8, DKK3, TSPAN15, TST, AP2A2, ACTN2, GIT1, PDPK1, APMAP, PCP4, CYFIP1, PALM, CHMP3, DLAT, SNX12, GLTP, OPCML, PRR36, PSMA1, PIP4K2C, NEFH, RABL6, CAT, EEF1D, KHDRBS1, DPP6, RAP1GDS1, FABP3, MYLK, SRSF1, HNRNPM, TMX3, JPT1, BLVRB, ATP1B3, MINK1, ATP6V1E1, CARMIL2, NUMBL, FNTA, DMTN, ACSL4, ATP2B4, DCTN6, LDHA, RIMS3, GSN, HNRNPA0, RPL4, ACAA2, ST13, WIPF2, ENPP6, GSTM1, SEPTIN2, LRRC59, PPP1R1B, NEFM, USP7, PIP4K2A, RPL10A, TOMM70

Column: CTM2-15-e70449-s002.xlsx-Table_S16-Unnamed_315
Genes (417): FTH1, COPS6, CARNS1, TLN2, SH3GL3, NANS, MAPK3, CEP170B, CRKL, ACAN, VAPB, ITSN1, MSN, TGM2, LARS1, LIN7A, WDR7, DMAC2L, TUBB2A, APBA1, CHCHD2, KRAS, GIGYF2, JPT1, KIF5A, KIFBP, AQP4, BCAT1, SYNGR3, ABI1, DLST, TAGLN2, TF, TAGLN, GAA, MIX23, GDA, DLG1, CDC42, CNTN1, KCNQ2, KIF3B, ANXA5, TBC1D10B, DNM1, LSAMP, NDUFA13, PTK2, PLEKHB1, COPS5, CNDP2, SYN2, TOMM70, CRYAB, HPCA, MINK1, ANLN, INF2, AP2B1, FERMT2, CAPZA1, PMPCB, MYO18A, AHSA1, FLNA, AMPH, SH3GLB2, GPM6A, FECH, PTPRN, SYT7, LMNA, GRIA4, TPRG1L, BAIAP2, DBI, DBN1, SLC8A2, CHCHD6, CRACDL, MAP6, WDFY1, LGALS3BP, PLXNA4, CAMK2D, FN3K, PIR, SCN2A, SARS1, CKMT1B, STXBP3, CAMK4, HGS, DYNC1LI2, CNTN2, MBP, DMTN, MECP2, RPL4, DPP10, ANKMY2, PSMB4, IGSF21, CASKIN1, ATL1, DDAH2, SYNGAP1, GGT7, OGA, SEPTIN4, PABPC1, MOG, OSBPL1A, PLS3, RAB11FIP5, LY6H, MARCKSL1, MAP4, PPP1R9B, NAPG, CRYM, RPSA, PHGDH, KIF5B, ENPP6, AP2M1, EPB41L2, FXYD6, NECAP1, HADHA, PRELP, PTMA, SNCG, ACTA1, EML2, GABBR2, IPO7, TSPAN15, BASP1, CHMP1A, TRAPPC10, GPD1L, PPT1, CBX5, NEFH, ARHGAP35, ATP6V0A1, SLC60A1, PLXNA1, RPN1, ACAA2, LANCL1, CPLX2, CNN3, SORBS1, TNC, C8orf82, VPS26B, STK39, TMEM163, EHD3, PGM1, LGI1, DNM1L, SEPTIN11, RIMOC1, PAK3, TUBA4A, STX17, DMWD, SRC, RAP2A, SIRPA, SYN1, ICAM5, PDIA6, ABCB8, NARS1, KCNAB2, FLNB, DPP6, KRT9, DHX9, DGKB, CRMP1, CPPED1, BCAS1, AP3B2, RPS19, ANXA2, HEBP1, CAP2, MACROH2A1, NEFM, FASN, FGF12, RAB3C, PANK4, ACAA1, TNR, TSC2, HUWE1, ALDH1A1, CCK, APOE, NPM1, GANAB, HBA2, GCLC, ERMP1, NUMBL, ARPC1A, RP2, AMPD3, PSMB5, PIP4K2A, HNRNPUL2, NEFL, AP2A1, ADGRL1, EEF1D, LGI3, CAT, APMAP, PYGB, ANXA1, PMP2, HSPA4, HRAS, ATP6V1G2, RBP1, PSME1, PSMD1, ARCN1, CD81, AP2A2, CHL1, CA1, ERLIN2, H1-2, RHOG, RAB3A, COA6, KCNA2, GMPR2, ARHGEF7, FLOT1, PDE1B, ACBD7, ROGDI, TMT1A, TLN1, CDKL5, GPD1, MYH9, ME1, ZYX, WASF2, SACM1L, GLTP, RTN1, MYL6, STX7, GNG2, CPQ, HAPLN2, PSD3, COL1A1, ACTN2, C2CD4C, CLASP2, CALD1, PKIA, ROCK2, SFXN3, CADM2, NECAB2, FMNL2, SHANK3, ITPKA, GNAO1, MAPK1, IQGAP1, QKI, IQSEC2, ERMN, PRRT2, SIRT2, ANK2, PHACTR1, INA, CNP, CLIC4, YWHAH, PHF24, GPRIN1, SAMHD1, SLC17A7, NECAB1, EIF3E, APOL2, CYFIP1, YARS2, SH3GL2, NSF, CNRIP1, L1CAM, AKAP5, GART, HBB, LRRC7, SLC25A1, SYN3, BSN, INPP4A, PRKAR2B, NTM, STXBP1, PRKCG, MVD, MAG, CA2, PCLO, NPTX1, H4C2, TBC1D24, RAB3GAP1, ME3, OPCML, PRMT8, PLIN3, SYNPO, NUCB1, CAMK2A, SEPTIN5, HLA-B, PSAP, SYNJ1, HNRNPM, CBR1, EIF4G1, HDGF, PSMA2, KIAA0513, PDPK1, C3, SEPTIN3, SNX6, ATP2B4, CADM3, LIMCH1, CRIP2, DLG2, PSMD4, DPYSL4, FARSA, SLC25A13, SNRNP70, MARK3, RAB21, PIP5K1C, CP, XRCC6, MAT2B, BKGD, PCSK1N, CDH10, METTL26, STXBP5, EMC2, PAK1, CA4, PADI2, ALDH1L1, LCP1, MPST, SCG3, PRKAR1A, COMT, PPP3CB, ANXA6, NRCAM, SYT1, TMEM263, FGG, VAT1, ADSS2, SEPTIN10, SERPINB6, PSMC1, EEF2, RNH1, GNB2, CD99L2, APOD, PACS1, SNRPD3, SLC44A1, PDE2A, FTL, DKC1, HSPG2, RPS9, VPS35, CCDC6, EEA1, SLC30A3, DDX39B, RANGAP1, NDRG1, XRCC5, ATP6V1A, PCDH1, GRHPR, BSG, LRRC59, HSPA2

Column: CTM2-15-e70449-s002.xlsx-Table_S16-Unnamed_322
Genes (140): RDX, CRAT, MPP2, FKBP4, CDH13, ACTN2, MTCL3, LIN7C, KTN1, RP2, PCMT1, KRAS, CALR, CST3, CNTNAP2, PRDX6, SCAMP4, OAT, EPHA4, TMA7, GDPD1, TALDO1, LONP1, PSAT1, STXBP5, SCRN3, ARHGAP44, H4C2, CCT7, KCTD16, LLGL1, LARS1, FN3KRP, OGA, HCCS, CACNA2D1, CNTNAP4, AARS2, AMPH, PPP3CB, RABGGTB, ISOC1, UBE2K, KCNC2, DNPEP, SH3GLB1, EIF2B4, HSD17B4, HADH, PRKRA, ABCA2, APBB1, PARK7, ADD2, CDK14, TKT, BLOC1S2, MOB1B, IMPA1, TJP2, STK39, GNPDA2, ADCY9, HOPX, TUBA8, RPL17, ERP29, CCZ1, GNAQ, CADM4, LIMS1, CTNNA2, SARS2, STK32C, DGKG, OLFM1, HNRNPU, ARPP19, RANGAP1, DIP2B, YARS2, NTPCR, MGLL, DLG1, IGSF8, RABGAP1, AJM1, ALDH7A1, FYN, PAICS, SNRPC, NCAM2, SORBS2, KHSRP, HDGFL2, ACTR10, CERS1, PLCB1, TPP1, MICOS13, NECTIN1, RAB11FIP5, UBA2, PFDN5, PTGDS, HEBP1, PSMC6, PPP1R1B, FBXL16, RANBP6, CAMKK2, HAPLN4, LSAMP, NFASC, CPD, GANAB, SIPA1L1, ADSL, SNRNP70, CTSD, PDK3, ANKS1B, H2BC7, COX7B, CD99, RAB21, RTCB, GSN, STX1B, HSPA1B, CPNE8, RNF126, KIF21A, CBR1, SPTBN2, MAP2, HPRT1, GYS1, EMC2, SLC25A12

Column: CTM2-15-e70449-s002.xlsx-Table_S16-Unnamed_329
Genes (153): GRM2, RAP2B, QPRT, NPTX1, HSPA1B, DCLK1, AIF1L, PCBP1, RAB10, PRMT8, RHOT1, RAP1GDS1, HCN1, PTPRN, PLA2G6, FAM171A2, GM2A, ARAP1, MTOR, VTN, DIABLO, STK32C, HCCS, MRPS35, SRRT, PSMB2, EML2, SLIRP, CACNA2D3, DLST, BCAP29, CHMP1A, MICOS13, ACTN4, SWAP70, NECAB2, CRAT, NDUFA11, CDS2, PC, SYN2, ACSF3, MAPK3, NME1, MTCL3, FECH, ADCY5, SDC4, APOA1, YWHAH, GRIN1, C8orf82, MAP2K1, GABBR1, KIAA0513, PSMA1, IST1, UGGT1, ALDH1A1, HADHA, NDUFA9, AMPH, COPS5, DLG1, ARHGEF7, SH3GLB1, GSR, NUCKS1, ANKMY2, CEP170B, ALDH1L1, NOLC1, PLPBP, RAB11B, CNN3, KIF5A, PTGES3, STOM, CSE1L, PSAP, CNTNAP2, DGKB, KALRN, TUBAL3, SCN2B, CDC42EP1, MPP2, SNCA, FNTA, COPS4, LRPPRC, SNRNP70, MATR3, CST3, SERPINI1, NDUFS3, CAMKK1, CKMT1B, HNRNPA1, COX5A, PAFAH1B3, CRYM, LGALS3BP, AGK, CADM2, PIP4P2, CCT7, DYNC1LI2, HYCC2, TST, MACROD2, OPLAH, PLS3, NEGR1, TFRC, PCDH1, CDH13, OGDH, PALM, SEC61A1, GANAB, ACAA2, RAB24, KRAS, TPRG1L, XPNPEP1, EEF1A2, IMPA1, PSMC2, KIFBP, TAX1BP3, GABARAPL2, APBB1, MAPK1, STRAP, RANGAP1, RO60, MTMR1, CLEC2L, HAPLN4, FBXL16, RNF123, NECAP1, PRRT1, ASAP1, IPO5, PGAM5, ARSA, KIF21A, MGLL, DNM1, HOPX, PSPC1

Column: CTM2-15-e70449-s002.xlsx-Table_S16-Unnamed_336
Genes (177): DLG2, INA, OGFR, NPTX1, CCZ1, RPS8, OPCML, SCRN3, LGI4, ALDH1L1, ATP5F1D, CD99L2, GCLM, EIF4A2, HSPA8, GUK1, SLC16A2, SEPTIN3, SNAP25, ALDH6A1, ATP2B4, ATP2B3, PCYT2, EML2, MGST1, L1CAM, ABCF3, HSPA4L, TP53I11, SNCG, KRAS, FLOT2, PTBP1, MPV17, PDE2A, PSD3, KCNIP4, FLOT1, PAK3, TPPP3, TPT1, WDR7, PREPL, HSPG2, ERMN, GNAQ, FAF2, RAPGEF2, HNRNPA1, TRAPPC8, ASPNAT, PPP1R7, RAB3D, ATXN2L, CYFIP2, GAP43, PDPK1, SYT2, CADM3, YWHAH, RPS7, HAPLN4, CNTN1, CEP170, HTRA1, ROGDI, OSCP1, EEF1D, NEFL, ACBD3, ALDH1A1, NEFM, PSAP, CRK, VCP, CAMKV, DPP10, EHD3, PDIA4, ISOC1, PTPA, RANGAP1, PDCD6, NEFH, VCAN, AP2M1, CADM1, RO60, LRRFIP2, HCCS, PSMD4, DPP6, PLXNA1, DDAH2, DDT, LY6H, RAPGEF4, PGM1, PRKCG, GRHPR, TBC1D24, PLIN3, PLXNB1, CHGB, XPO1, MANF, ASRGL1, ALDOC, RBP1, EIF3B, SLC60A1, ARSA, SNX6, MIMS1, PVALB, DNM1, SYNGR3, SYNGR1, SRRT, NUCB1, ATP5F1B, RPL12, TF, LGI1, BAIAP2, RAE1, CELF4, RPS9, CRYM, RAB24, RRAS, GIGYF2, RALA, GNA11, RBMX, RMC1, CAMK2D, BPNT1, KIF21A, PSMF1, DGLUCY, LANCL2, SNRNP70, CLTB, FKBP1A, ATP8A1, VARS1, LARS1, CAMK2A, PMPCA, PTPRS, GPM6A, ACSL6, CCDC47, GATM, CAMK1D, HSPA4, HCN1, CAD, SV2B, ACAN, PRKAR2B, TFAM, TPI1, PSMB6, MAPK3, CIRBP, HNRNPUL2, KIF5A, ARPC2, PMP2, ITGB2, CRKL, PGM2L1, CPSF7, DCTN4, PTPRZ1

Column: CTM2-15-e70449-s002.xlsx-Table_S16-Unnamed_343
Genes (370): PTGES2, HUWE1, CFB, CPNE8, NPEPL1, EEF1B2, NECTIN1, PRNP, ATP1B2, OSBP, NAXE, SLC8A2, AP1M1, ARHGAP44, ATP1A2, DCXR, NDUFV1, LINGO1, SHANK3, NDUFS2, TIMM13, GNA11, STRIP1, TCP1, NIPSNAP3A, MAG, COQ8A, CAPNS1, IAH1, ACLY, CRYM, INA, PRKCSH, CNTN2, CNN3, PPP1R21, HSD17B12, UGGT1, PHB2, TTLL12, ENPP6, NDUFB3, RYR2, GAP43, RANBP1, GNAI1, TUFM, ALDOC, ACAN, PACSIN1, HSPD1, CADM1, TXNDC17, CDC42BPB, MARS1, GOT1, NPTX1, ANLN, VDAC2, CAMSAP3, LASP1, MAP1S, CDH13, ARL8B, TBCA, TCEAL5, PTBP1, MPP1, OSTF1, CORO1A, GBE1, RPLP0, CAMKK2, ARFGEF3, VPS45, ATP5F1A, FBXO2, RPS29, FBXO41, PGD, COA6, NSUN2, GABARAPL1, NEFM, KIF1A, EXOC4, ILF2, TOM1L2, CS, TPD52L2, FLOT2, PHF24, RTN1, NUCB1, DPP6, RPS8, ALDH6A1, TCEAL6, CSDE1, CYFIP2, ANXA11, CHL1, NME3, F8A1, CALU, RAB22A, RANBP2, PDIA4, CHGA, LRPAP1, PPP1R1B, PEPD, PVALB, COMTD1, IDH3G, CRK, PC, NPTN, EEF2, LDHB, GLUL, NDUFS5, ATP5F1B, SEPTIN8, UQCRC2, HADHA, PEA15, SRPK2, MADD, GAPDH, RPL7A, HAPLN2, H1-2, CAPZA2, AGT, TLN2, CA4, CADM3, SNX27, SOD2, NDUFAF7, RHEB, KATNAL1, CCT7, GNAZ, H2AZ2, SLC1A4, HNRNPF, ATP5PB, RUVBL1, RPS18, HSPA4L, ACO2, DGKB, EEF1G, CKB, LRRC57, PAFAH1B1, LGALS3BP, PPP1R3F, ANK2, CDH2, APP, HP1BP3, PSMB4, SCCPDH, UQCRC1, GAK, GSPT1, NDUFAF6, HSP90AB1, RPL3, GRIN1, TXNRD1, NHERF1, NAPG, SCN2A, ISOC1, METAP2, NECAB2, LY6H, CORO2B, RAPGEF2, IPO9, VAMP2, EPB41L1, GUCY1A2, DIP2B, SELENOW, FTH1, EIF2S3, PLXNC1, NEFH, CST3, ATP5F1C, RFTN1, OAT, SLC30A3, ANXA4, AKAP10, MTCH2, HSPA8, TMEM70, ANP32B, GRIA2, NDUFA10, PDHX, ITGAV, DENR, PSME2, PPP2R1A, LANCL2, ARMC10, NDUFA12, IST1, TIAL1, STMN1, ACAT1, HADHB, TBC1D24, SLC22A17, PRKCA, YARS1, AHNAK, CAMK2D, GPRIN1, PPP1R2, NEFL, SCAMP1, LAP3, REEP1, PFKL, ATP8A1, ACAA2, HSPE1, H1-5, ARHGAP26, SPG7, PRPF8, CLEC2L, AGO2, TINAGL1, ALDH1L1, GGA3, CPT1A, AHCYL1, HAPLN1, NCALD, NDUFS6, UQCRQ, COPS2, SEC62, TPP2, DDX19A, PRUNE2, ABHD11, TBCD, AP3D1, PFKM, TUBB2A, B4GAT1, SPP1, COPB2, SNX4, SNCG, PREP, UBA5, APOD, CDS2, ACYP2, AARS1, CLTB, DPP10, IDH3A, STRAP, PURA, SLC25A5, PTPRN, CALB2, IMMT, FIG4, GNG4, DCTN5, HPCA, GPD1, ENAH, NCDN, CPLX2, IDH3B, CCSAP, LDHA, DLGAP1, HNRNPU, PLEKHA6, RBP1, EEF1A2, RANBP6, PTPN11, OLA1, GPM6A, PMP2, SORBS2, CPNE5, MICAL3, CD47, RAB1B, PSMD3, CHCHD3, PICALM, PPA1, FLOT1, SEPTIN2, MAGI1, MAT2A, ECH1, PDE2A, RHOG, ENDOD1, SEPTIN4, EMD, TUBA8, MT-ND4, ASNS, PLEKHO2, DSTN, NCS1, AHCY, CSPG5, AGRN, PRKCG, RACK1, ICAM5, HNRNPK, AUH, PPP3CA, CTBP1, RABGGTA, GIGYF2, HTT, CAPN5, CNKSR3, SYT2, USP11, HDGFL3, NDUFA7, MAPRE1, COMMD3, ANXA6, L1CAM, ATP1B1, LGI3, ETFB, PSMB5, HAPLN4, VPS50, PGM1, ZYX, DMXL2, PLP1, PSME1, GUK1, MTURN, ACADM, ALDH4A1, SH3GL3, ARFIP1, DDX6, RASA1, LAMTOR1, SYN2

Column: CTM2-15-e70449-s002.xlsx-Table_S16-Unnamed_350
Genes (254): LINGO1, H2AZ2, UQCRC2, PSMD5, NAPG, STXBP1, ACAT1, PEX5L, CAPN5, CAMKK1, TALDO1, UBA1, PEA15, VTI1B, MRPS18B, PRKCSH, ATP8A1, TJP2, PTPN11, CSPG5, MICAL3, ACAN, LMNA, NASP, PSMD3, PMP2, RPS6KA3, CDH13, H1-4, ITIH1, GSTK1, HYOU1, CRKL, NDUFA10, DPP7, NUMA1, NDUFV2, ASNS, SLC25A5, TINAGL1, RAB5C, FIG4, PDHX, NEFM, C3, ADAM10, HSP90AB1, ECH1, LRPAP1, MAP1S, NUCB1, PANX1, BAG6, HP1BP3, EEF2, AGO2, IARS1, PRPF8, NDUFA7, SPR, TNC, ASPA, PMPCA, EEF1G, HSPBP1, IDH3G, ACTN2, NDUFA8, BCAP31, ARFGAP1, ECHS1, SPTBN2, FASTKD2, NIPSNAP3A, NDUFS2, KYAT3, LRPPRC, NDUFS6, FN1, VAPB, NDUFA12, LONP1, RIN1, ALDH4A1, HSPD1, H3-3A, PDK2, FARSB, MAOB, TCEAL6, PAFAH1B2, ETFB, RPN2, UQCRC1, ACAD9, ACO2, CADM3, EFHD1, GPM6A, MRPL45, COX5A, H4C2, RACK1, SHMT2, DLAT, ADAM22, SLC30A3, PDCL3, ABAT, CA4, GUCY1A2, GSPT1, DAAM2, HDAC2, NDUFA2, PSIP1, PHB2, LAMTOR1, AP1M1, GNAI1, STX18, AUH, TIMM13, SPP1, IDH3A, MECP2, TUFM, SPARC, AGTPBP1, SNX4, CALB2, CDH20, COPB2, GNAI2, HSPA4L, TTC19, CADPS, HSPE1, MMS19, GOT1, RAB4B, NDUFS1, SNX27, MAP4K4, BSG, SYNJ1, PPP1R12A, PLXNB2, NEFH, PRKDC, FLOT2, HABP4, DPYSL3, CAMK2D, SCN2A, ITIH4, MYO18A, GLOD4, HADHB, BANF1, RABGEF1, ATP5PD, RAB27B, ME2, ANXA4, CHCHD3, CUL4B, NDUFV1, AGT, MTCH2, FCSK, ARMC10, HNRNPM, TMEM70, PSMD13, CRYM, PSMC4, SEC24A, PLEKHA1, CPT1A, TFAM, ABHD11, CLEC2L, STMN1, USP11, NAGK, AK4, ATP5F1B, GAD1, IPO7, HMGB1, NDUFS5, GAK, CORO2B, IPO5, ACLY, MTCH1, SPOCK1, PRDX6, PC, IMMT, TKFC, SSBP1, DMAC1, PPP1R7, NDUFB9, MARK1, TPP2, DGKG, MAP2, COX7A2L, ACAA2, RPS8, PVALB, SOD2, PLPP3, LLGL1, FTH1, ETFDH, PHYHD1, HSPA9, ILF2, OGDH, COX17, SYT2, PSME2, PDHA1, ARHGAP44, GNAZ, XRCC5, AQP4, IGSF8, OPALIN, SERPINF1, CACNA1E, ORM1, TSLIG3B, ATP5F1A, RPL7A, ACADM, FBLN1, CSDE1, OAT, PLXNA1, ARL8B, TUBA8, FLOT1, SSB, COX7C, NDUFB3, HAPLN4, ETFA, ISCU, VPS50

Column: CTM2-15-e70449-s002.xlsx-Table_S16-Unnamed_357
Genes (174): MIA3, UBXN4, GUCY1A2, RPL37A, CYP51A1, CD99L2, PRKCG, NIPSNAP3A, ENDOD1, RPLP0, PPP2R5C, SMARCA2, KPNA4, L1CAM, BCAP31, CFB, PSMC4, ME2, HNRNPM, COMMD3, EHD2, SSB, NCDN, PPP2R1A, NTM, RPS7, LGALS1, CYB5R2, GRM1, PRKCSH, MAPK1, USP11, ETFB, LMNB1, PSMC1, KYAT3, ATP6V0E2, ETFDH, TPR, CDKN1B, ECH1, TPPP, FSD1, MRPS18B, ATL1, FBXO7, DAGLB, GLOD4, BANF1, CCT6A, TPP2, ALDOC, CTNNA2, CNTNAP2, ALDH4A1, FLII, WNK1, ACO2, HNRNPL, ATP5PB, PCP4L1, AGT, RFK, CALB2, NADK2, EFHD2, SYNJ1, DMAC1, SYAP1, EEF1G, TMEM205, NAA15, CLIC4, RAB39B, ARHGAP4, HNRNPDL, KHDRBS1, CAMKK1, MPC2, STXBP1, MAP4K4, MECR, JMJD7, VWA5A, ARMC9, PPFIA4, NDRG4, GUK1, TXNRD1, CADPS, BSG, SLC7A10, CPT1A, H3-3A, TRIM46, METAP2, CRYM, CAPZB, IDH3A, SCLY, APOH, TMEM65, FAM241B, AKAP10, COX7C, TRIM23, STXBP5, CAMK2D, ARHGAP44, TUSC2, PIR, GALC, NUMA1, HAPLN4, ACADM, HP1BP3, SF3B3, PLCD3, GAK, PLD3, HSPA4L, CALB1, SCAMP4, TRAPPC9, LONP1, XRCC6, ABHD11, ASNS, SAR1A, PSMB5, ARFGAP1, VTI1B, TJP2, SLC12A2, ARHGAP32, CHORDC1, LAMB2, TAB1, ARL8B, SPTBN2, TFAM, CNIH1, SRSF1, LMNA, RTRAF, TKFC, SRP14, HNRNPK, HDAC2, CARNS1, GIGYF2, MECP2, DNM2, PSMD7, PLEKHA1, HNRNPUL2, LAMA5, TMEM70, ATP6V0A1, H4C2, STMN1, ILKAP, MAGED2, RABGEF1, NPEPL1, RAB22A, BAG5, NAT14, RANBP1, DGKG, PIGT, RACK1, CSNK2A2, FDX2

Column: CTM2-15-e70449-s002.xlsx-Table_S16-Unnamed_364
Genes (237): ANXA4, PPT1, CC2D1A, PTPMT1, RPS13, SGIP1, MOG, PGM1, SYT1, DRG1, CP, CLIC4, SYNGAP1, ANP32B, PPP2R5A, TLN2, H2AZ2, GPRIN1, MTMR1, EPN1, MAP1B, NEFL, OXCT1, RAB2A, GFM2, NTPCR, EHD3, NOP58, ABL2, EPB41L2, FGG, FARSA, ATG3, H3-7, CASTOR2, ACYP2, ELP3, ASAP2, OPA1, SYNPO, FGA, EFHD2, GSDME, RTRAF, YWHAQ, PAK1, MBP, NECAB2, HPX, ABR, SIAE, PCDH1, NEFH, CISD3, AP2A1, TJP2, GABARAPL1, ABI1, EZR, PPP1R14A, SPP1, NENF, PDCL3, EPHA4, GABRB2, CNTN2, TSC2, CPNE6, ALDH7A1, GANAB, PAK2, KYAT3, AHSA1, ITPKA, KHDRBS1, CD9, AGO2, SH3GL3, SNCA, IGSF9B, ABI2, ACAA2, BABAM1, PDK2, RPL29, NDUFA10, CDH13, PRKDC, CRMP1, NEFM, CDKN1B, HEBP2, NRXN2, CAMK4, MAGI1, GMPR2, PALM, GNL1, NPTXR, A2M, GSPT1, TNC, SDHB, PTGES2, NAGK, COPS4, RPS3, NDRG1, GRIN1, TATDN1, BSN, ERC2, ABLIM2, RPLP0, PRKCG, LRPAP1, FITM2, PLP1, AGT, LMNA, FAM241B, CHRM1, ICAM5, MPST, HBA2, SH3PXD2A, AP2A2, BCL2L13, CAMSAP3, CA2, CLDN11, HNRNPK, DLGAP3, SPTBN2, LGI3, SCARB2, ALB, JMJD7, RANGAP1, IGLL5, SH3GL1, TAB1, TPRG1L, SRP14, TCEAL5, ANKRD28, DYNC1I2, CRYM, WDR17, AP3M2, ACTR3, ERLIN2, TF, PIR, IPO7, CLUH, NRCAM, VPS26B, MTCH1, HSPA2, H3-3A, TMEM132A, SMU1, C3, SCG3, LY6H, COPB2, NPTN, SLC17A6, LHPP, CRYL1, GBE1, ACTN2, ORM1, CENPF, PDE2A, RGS12, GSN, PRDX6, GAP43, SYN2, ENPP6, UBXN4, KCTD16, GNB2, CARMIL2, RSL1D1, CEND1, SHANK3, KCNAB2, PPP1R7, ADGRL3, TMEM70, FNTA, PCLO, CARNS1, SSB, INA, ACAT2, STX18, PTMS, SPOCK1, ARFGAP1, PRKAR2B, ITGAV, GALM, ACTR2, KALRN, TNR, SEC24A, SDHAF4, IQSEC2, VTI1B, BAIAP2, UBA52, CRACDL, SLC30A3, CTNNA2, SCYL2, CAMKV, ATP1A1, APOA1, QKI, PMP2, HP1BP3, WDR26, CMBL, FRRS1L, TRIM46, BCAS1, PGAM1, SYT11, TCEAL6, TRAPPC2L, ANXA5, HAPLN4, SNX30

Column: CTM2-15-e70449-s002.xlsx-Table_S16-Unnamed_371
Genes (407): HSP90AB1, SIRPA, ATG9A, RTN3, KHDRBS1, SNCG, AHCYL1, LSAMP, STX7, CAP1, AK5, UBXN1, PYGB, H2BC7, VGF, COL6A1, PSD3, HNRNPU, MAPRE1, ACTR10, NPTX1, TLN2, ATP6V1H, PIP4K2A, CLU, LRRC57, ACLY, PDE2A, ACAT1, CDC37, DDX17, GIGYF2, RANBP6, SLC30A3, TFAM, NDUFS3, GRM1, CHL1, AVL9, GNB1, RTN1, ACSS1, AIP, PTGR2, ANXA5, ARL8B, FUS, APMAP, PRPF19, TSLIG3B, INA, GDI2, VBP1, NT5DC3, GLTP, LAMC1, RAB5C, NSF, ARMC10, FLOT2, VPS13D, EPN1, PLXNA4, NPM1, ITGAV, HNRNPK, LRPAP1, GNG2, SRP9, ATP6V0A1, LANCL2, STAU1, HNRNPH1, HNRNPM, CRYM, NUMBL, PDPK1, CRYAB, EPHA4, NUDT3, GDA, NEFM, ATP6V1C1, NPTXR, IDI1, PCSK1N, CNTN1, MAPK3, MBOAT7, ANXA2, DPYSL3, GGT7, MPP2, EIF2S2, OPCML, MPP1, ATL1, GNG4, NTPCR, EEF1A1, FABP3, FARSB, AGO2, PCCB, ESYT1, VAT1L, NPEPL1, TATDN1, RAB1B, RABL6, RAP2A, SYT1, ATP6V1A, ACADSB, BAIAP2, ARHGEF7, CDC42, PGK1, EEF1D, LONP1, PCBP1, NRXN1, SH3GL3, CFB, TRNT1, PFKL, ELAVL4, RAB3GAP1, HPCA, CHMP4A, ITPR1, RGS7, FAM241B, CORO1A, LASP1, SYN2, PACS2, NAPB, LGI3, MAP4K4, NCAM1, SLC2A13, SYNPO, TMEM121B, PAK1, WDR7, TXNRD1, AKAP12, H1-10, ADAR, PLXNA1, NCOA7, METAP2, ICAM5, PPA1, ANXA1, RPS3, PEX5L, RAP1GAP, ZYX, TUFM, MBLAC2, CDC50A, RPS18, CEP170B, POMGNT2, H1-0, COPB2, CRIP2, CNP, RETREG2, JPT1, VCP, QDPR, CAT, HMOX2, LY6H, PLXNC1, CORO2B, HRAS, ATOX1, RAB4B, MAG, QKI, FTL, GDAP1L1, HAPLN4, HNRNPA0, SNX27, ATP6V1E1, IPO5, SGSM1, DMXL2, ALDH1L1, ACAA2, PTPRS, UBE2D3, LMNB2, HNRNPR, HNRNPUL2, MYH14, TRIM28, ANP32B, PLEKHB1, TTN, SEPTIN2, ENPP6, DIP2B, CNTN2, HSPA2, EFHD2, GNAZ, ANP32A, DAGLB, SH3GLB2, PACS1, RPL8, NECAB2, DPP10, HSPD1, RBP1, SYNGR3, ALDH1A1, PCMT1, GNAO1, TBC1D24, CRACDL, SNU13, SLC2A1, LIN7C, SYN3, PFN1, BCAS1, HTT, ARFGEF3, MYEF2, ARHGAP26, GPRIN1, WASF1, HSP90AA1, JMJD7, MINK1, TST, MECP2, CACYBP, MAOB, SEPTIN4, DCXR, CADM3, ATP2B4, PRKCG, GAK, PYGM, DKK3, PHF24, SNRNP200, PGM2L1, NCS1, CTNND2, TBCD, NEFH, NECTIN1, FLOT1, GPM6A, PABPC1, DBNL, SLC25A25, OPTN, MAP2, TPRG1L, CHGB, CLCN3, DGKB, SYN1, PGD, SLC9A6, L1CAM, RAP1GDS1, DNAJB1, HNRNPD, LAP3, PLBD2, ILF2, SYT11, SHMT2, BSN, AP1M1, DDB1, CDKN1B, ME3, CYB5R2, ERMN, FKBP1A, DHX9, DPP6, EEF1A2, ECI1, SLC1A4, OLA1, PVALB, SYAP1, IGBP1, PMPCA, CPNE5, NOVA1, ACACA, MARCHF5, COMTD1, UBE2Q1, UQCRC1, RAB12, KLHL22, SLC44A2, PTK2B, SYNJ1, ATP8A1, ECH1, COL4A1, PRRT2, AKR1A1, XRCC6, SLC17A7, TMEM70, ACTN2, SYT2, MACROH2A1, SLC25A22, SCAMP1, SEMA4D, CPE, ABHD11, CYFIP2, NDRG3, EIF4A2, RAB3B, NUCLEOLIN, DDX39B, FTH1, SFXN3, PMP2, TAB1, ANLN, CTTN, MT-ND4, KCNIP4, AP3B2, RAB3A, PTPRN, KCNAB2, ATP6V0D1, CD47, PAK3, HNRNPA2B1, STX12, GRIA2, PSMB5, AK3, NUMA1, HSPA4L, ALDH4A1, CAMK2D, FAM81A, TPR, APOD, SV2A, SLC25A5, CPLX2, FLNA, OXR1, ACADM, NRCAM, GDAP1, LRRC20, PACSIN1, SCN2A, PIP4K2C, BSDC1, ACAD9, SLC8A2, ST13, PPP2R5B, CA2, ATCAY, LINGO1, SRSF1, CSPG5, FXYD6, GSPT1, SEPTIN8, ACSL6, ACAN, NEFL, RACK1, GAP43, DDX3X, MAPK1, PLEKHO2, NIT2, TPP2, PFKFB2, ANXA6, SYNGR1, MYLK, H1-4, TMX3, BCAP29, NAPG

Column: CTM2-15-e70449-s002.xlsx-Table_S16-Unnamed_378
Genes (342): HPCA, SNX27, DHODH, RHOG, ATG3, CADM3, ERMN, SLC1A4, HNRNPH1, RAB3GAP1, NECAP1, HBB, SLC9A6, FSD1L, ATP6V1E1, BCAS1, WDR13, BCKDHB, PGK1, ATL1, SH3GL3, RAB3B, COL1A1, MACROH2A1, SNX6, TBC1D24, SEPTIN10, GLOD4, MPP2, MAPRE1, AKAP5, VPS26B, ATP8A1, LMNB2, AGRN, ITM2B, ATP2B1, ETFDH, INA, CD99L2, LASP1, SCO1, EPB41L1, APBA1, MRPS18B, PCBP1, GABBR2, HNRNPM, LIN7C, NELL2, MPP1, PRKAR1A, CLIC4, PHACTR1, ARMC10, GBP1, DDX39B, GLTP, LGALS3BP, RAP2B, LONP1, PRMT8, NEFH, CSRP1, PTPRK, KATNAL1, SFXN3, NPTXR, CA1, SIRT2, AKR1A1, ACTA1, CPNE5, CMBL, VAT1L, SEPTIN11, MAP4, SLC44A1, NCS1, CPE, COPA, NPTX1, NSF, CAMK2D, ATP6AP1, DDI2, HAPLN2, FAM241B, CTBP1, GDA, FXYD6, COPS4, FMNL2, HINT3, RANBP1, BSN, APOD, ALDH1A1, CRACDL, GIGYF2, MECP2, CTNND2, FN3KRP, CIT, PTMA, GPM6A, PRRT2, GALC, CALD1, SNU13, VPS35, BIN1, PCSK1N, XRCC5, LAP3, CYFIP2, MBP, PHF24, NEFM, DMXL2, DGKQ, NTPCR, ICAM5, GRM1, EFHD2, TPP2, PHGDH, ITPKA, SRCIN1, C2CD4C, CDC50A, ALDH6A1, ANLN, CA2, SCG3, NIT2, NUCLEOLIN, HSPA2, MAP2K1, SLC30A3, PAIP1, AIP, MACROD2, WDR7, EEF2, AARS1, TLN2, DOCK9, NCDN, LANCL1, RAP2A, ZYX, MATR3, F13A1, GAP43, RPL23, DPP6, PAK1, ATP6V1G2, SYNPO, PLA2G6, ANXA5, CRKL, SEPTIN3, ATP6V1A, KHSRP, HRAS, CDC42BPB, CHCHD6, FKBP1A, HSPA1B, PGM1, PIGT, CHL1, RLBP1, NECTIN1, NCAM1, PDPK1, SYN1, LPCAT1, ACSL6, LAMC1, HARS1, HSD17B12, SIRPA, AP2M1, MAPK3, LY6H, GPRIN1, PDIA4, RBP1, NAPG, DPP10, NPM1, PADI2, PDE1B, KCNA2, PSD3, MINK1, PLXNA1, SNCG, GNB4, NRXN1, OLFM1, PTPRN, RPS8, H1-4, TPP1, DDAH1, TPD52, RASAL1, ITPR1, EFEMP1, HSPA4, PGM2L1, STX7, B4GAT1, ATOX1, SCN2A, GRIA4, NEFL, BCL2L13, GRIA2, SLC17A7, COX17, PSMD9, SHANK3, SYN2, SEPTIN4, SEPTIN5, FTH1, STXBP5, TAGLN, APOL2, MAG, CPLX2, MAP4K4, SNX32, PRKAB2, MSN, DNM1L, RAB22A, ACTN2, VCL, GPD1, GNAO1, SV2A, FLOT2, FLNB, PPP3CB, TAGLN2, ACAA2, SYT1, SH3GL2, GNG2, TAB1, APMAP, DLGAP1, ANK2, DGKB, CNP, PMP2, ENPP6, SH3GLB2, ANXA6, RAB35, PHYHD1, PABPC1, PRKCD, ACTN1, TMT1A, CAT, XRCC6, UBXN4, PRKCG, RPS18, FLOT1, MAL2, CADPS, ADGRL1, MAPK1, L1CAM, GSPT1, SLC12A2, AP3D1, SYN3, NUCB1, FIG4, PTMS, SLC8A2, NES, DIP2B, PACSIN1, FARSA, LGI3, ACLY, NAPEPLD, PIP4K2A, TSNAX, DLG4, PLEKHB1, LIPE, ALDH4A1, NAPB, COPB2, HSP90AB1, TLN1, RAB3A, HNRNPD, CNTN2, HAPLN4, PDE2A, TTLL12, DDX17, CEP170B, QKI, CRIP2, FLNA, PGLS, ATP2B4, LSAMP, YWHAH, ACAN, NECAB2, RTN1, CA4, CPPED1, AP2B1, CRYAB, ABAT, SNX4, LRRC57, CRYM, CCK, SYNJ1, IQGAP1, MAP2, CSPG5, BAIAP2, NUMBL, EHD3, ENDOD1

Column: CTM2-15-e70449-s002.xlsx-Table_S16-Unnamed_385
Genes (145): ALDH4A1, CPNE6, RBFOX1, RPL4, TAX1BP3, NTM, HINT1, VAT1L, MTMR1, BLVRB, MT1X, ABAT, SH3GL3, CDH13, GUK1, NDUFA9, MAP2K1, GABARAPL2, MBLAC2, MRPS6, EEF1G, COPB2, SH3GLB2, RIN1, ANXA11, GRM1, C12orf57, FHIT, BCL2L13, AHSA1, HNRNPH1, LRPPRC, CAMKK1, QPRT, NSF, SIPA1L1, FLOT1, VBP1, AKAP12, VPS41, JMJD7, MYH10, CAV1, ARHGAP44, CAPNS1, PIP4P2, CALB2, DNM3, SLC22A17, NPEPL1, MAOA, ATP6V1C1, SNCA, BCAP31, PDCL3, SYT11, HAPLN4, TTC19, CFB, GABRB2, ITPR1, CPE, AKT1, RO60, COPG2, WIPF3, SLC25A5, MAPRE1, HSPBP1, PLCD3, CLTB, ATP5F1D, NAGK, NDRG3, MRPL45, SLC2A1, CDH20, RANBP1, BOLA2B, CNTNAP2, COPS8, SPTBN2, NECAP1, HYCC2, GSPT1, ASAP2, CCT6A, FIG4, MIEN1, AP3D1, FAHD2B, SEPTIN4, DGKB, ARL8B, ERH, CDKN1B, MAP4K4, TPP2, HERC1, AVL9, CTNNA2, NES, COX17, TST, SYN2, ECI1, TXNDC12, APOH, GRIN1, ACAA2, ACAD9, OPLAH, CRYM, PC, TXNRD1, OPTN, RPL7, RCN2, MAPK1, SEC24A, GAD2, RAB5C, PRMT8, RNF123, NHERF1, TMEM70, LONP1, RACK1, DPP6, SPARC, CPT1A, NTPCR, CDC42EP1, KIAA0513, SNCG, EFHD2, IGLON5, RPA3, GSTO1, MBOAT7, C2CD4C, DGKZ, ISOC1, PTPRF, SRP14
